Paper: PMC10788355
Source: Rummagene, which extracts columns of genes from supplementary tables. Genes are given as human symbols even where the study used another organism, and not in the table's order.

Column: gi-23075.nxml-Table_1-Gene
Genes (5): TEF, SNRNP70, PRKRA, NEK4, APOL3
